Paper: PMC9870088
Source: Rummagene, which extracts columns of genes from supplementary tables. Genes are given as human symbols even where the study used another organism, and not in the table's order.

Column: jciinsight-8-153740-s152.xlsx-GeneAssocScores_ChTG_NearstGene-Gene_Symbol
Caption: Supplemental table 2
Genes (86): FDFT1 TECTB SIK3 PANK3 CTDSP1 TXNIP ANKH EXTL1 NKX2-6 BPTF HPD NISCH MLXIPL TBC1D24 ACTB PEPD APOE APOC2 NR0B2 NDUFA13 HSD17B8 NUP58 LDAH NEDD9 RFX4 SAMD4A DAPK2 LRP1 GRB14 SLC25A47 NAGS APOA5 TM6SF2 NR3C2 GATA4 FBXO46 SENP8 MAFF FBXL22 GCKR PREB DNM3 STX1A SNX21 VIL1 SOCS3 CMIP LPAR2 HGFAC YY1 MSRA XBP1 G6PC1 SLC39A7 KHK JMJD1C ABCC12 ELP6 VPS37D OPA3 VEGFA CBLC CEP68 HPN SNX10 MSL2 ZNF688 SLC2A2 CD320 SCARB1 MACROD1 HBP1 ARL15 PPP1R3B FTH1 REEP3 PLA2G6 HEXA BCL3 CYP7A1 ORAI3 CDKN1A KANK3 SLC5A6 GPR180 GSS
